Paper: PMC3214023
Source: Rummagene, which extracts columns of genes from supplementary tables. Genes are given as human symbols even where the study used another organism, and not in the table's order.

Column: pone.0026869.s005.xlsx-Supporting_Table_S5-S5_Supporting_Details_for_Table_3
Caption: UI loops (Table 2 and 3 and detailed gene lists in Tables S4 and **S5**)  Detailed gene list for Table 4 Summary of significantly altered genes that overlap between the two statistical methods ( Table 2 and 3 ). Genes with significant z-score changes and significant p value and 1.5-fold-change in response to infection with wild type Salmonella Typhimurium or an isogenic ΔsipA, sopABDE2 mutant. UI = Uninfected control loops inoculated with Luria-Bertani broth. WT = Wild type inoculated loop versus uninfected control loops. For genes to be on this list, they had to be found significant based on both statistical analysis methods (t test and Bayesian statistical inference).(XLSX)  Click here for additional data file
Genes (758): GRK3, NIPSNAP1, DNAJA2, HMOX1, FKBP3, POLR2K, ZEB1, F2R, ATG5, SSH1, BLNK, NNT, TIPARP, BIRC3, FZD5, CCL8, ITGB4, B9D1, SAT1, EIF1B, TGFBI, TXNDC5, SELENOP, GATD1, PTPN2, CMTM4, NAB1, OAT, CRB3, EMX2, CHD8, UBALD2, HPSE, ATP2A2, MYOD1, MSN, TCL1B, SLC39A13, RTN2, RPL5, MKRN2, CFLAR, RAB8B, ASIC3, HOXB6, SLC2A1, CCT6A, HMGCS1, MRPS15, ARHGDIB, SLC38A12, DUSP4, CFH, DHX37, TMEM158, EGR1, CXCL10, BZW2, CXCL6, TIMP1, FOSL2, ARHGEF19, TGFB1I1, PLA2G2A, PRKAR1B, ADAM11, APOA1, CMBL, PTGS2, BAD, CCL4L1, LILRA3, NHLH1, EIF2AK2, CRISPLD2, IL10RA, VCAM1, ANKRD12, LIG1, ISG15, H3-3A, TMEM125, TPM1, SYF2, COL13A1, TM4SF1, NSUN5, P4HA3, CMTR1, GIT1, TIMP3, TRAFD1, TSPAN33, SLC1A1, CCL20, CCHCR1, RNF19A, CD80, MAF, CYRIB, MRPL28, CXCR2, ACSL4, PLPPR2, GPX4, TRIM65, GBP5, PHF13, ANO8, RAB3IP, RFTN1, GYPC, CD1E, CD5, IRF1, SLC15A1, RNPEP, TFPI2, PSMA2, ARID5B, FBXW5, KAT6B, ACTR1B, PMP22, CPSF1, MYOC, TOP1, SLC11A1, PSMA5, USF1, CD69, PLEKHH3, LAMC2, JCHAIN, CEBPB, ELAC1, COX10, ST8SIA1, SH3PXD2A, SCRN1, ZKSCAN8, EIF4E, TRAPPC2L, MAP1B, DCT, HSPA4, RPS19, ACAA2, ANXA2, RCAN1, BMP2, TAP1, S100A2, MAPK3, CCNL1, TRERF1, DUSP1, GABRD, CHRNA5, DUSP6, KRT19, SPSB2, ADCY4, MTX1, ANKRD1, CSF1, PLAUR, APRT, NPB, ZNF407, IFIT2, CCR3, ZKSCAN1, PDZK1, ERBB3, FUNDC2, DDX23, DHFR, GATA3, OLR1, FBL, EPB41L3, PHGDH, PPA1, TSPAN3, EIF3H, COX15, MMP1, KLF5, ARG2, REEP4, CLK1, EPS15L1, SERPINB8, CHMP2A, GSR, SNAI2, APOA4, HBA1, LTB, UEVLD, CYP2U1, SALL2, FDPS, MAT2A, TFDP2, KRT6A, ANPEP, HKDC1, MTHFD1L, AACS, CACNB3, GFER, S100A14, AKAP8L, SLC7A1, ABHD8, EPCAM, SP140, DBN1, AHNAK, CR2, ZBTB49, CLDND1, FLNB, SELENOW, HLA-DMA, PIM1, EMX1, CDKN1A, TRAPPC1, NUPR1, FSCN2, UBE2L6, ROCK2, TNFRSF9, ZNF207, ZCCHC17, SPCS3, CD14, PSME2, GTF2A2, PRRT2, AKT2, CD99, APOC3, TREM1, RAB3A, RWDD1, SEMA4D, UBA7, IGFBP3, MYL9, EGLN3, SI, COQ10B, NDUFAB1, VIPR2, NXT1, MESD, CTSB, PLAT, AICDA, CDX2, MAGED4, TRIP6, CALM2, FGF1, SUSD6, S100A12, MIA, ZNF696, TLR9, SMAD3, UBAP1, TNFAIP2, TIMM22, TXNDC9, GNG5, NFKBIB, NECTIN3, KRT15, CTH, PSPC1, CCL2, POLR1D, TMSB10, TYROBP, RNF141, VIM, AKAP13, SLC39A7, UBE2N, FGF13, EIF1, NFKBIZ, THBS1, EPRS1, FERMT2, ALDH3B2, SELP, FAM43A, IL15RA, NFKB1, COMP, ARHGEF10L, DNMT3A, COL4A1, BTD, PPL, XRCC1, SPON2, IGFBP2, TSPAN9, CSPG4, ALAS1, PEG3, ALDOB, CCR1, PYCR3, ANAPC11, USE1, ARRDC4, BTG2, AGR2, UNC45A, IFNG, CCDC71, SIKE1, LPCAT4, GMPPB, YLPM1, IFI16, NR4A3, PDPN, LMAN1, GAA, OTUD5, EGLN2, NFKBIA, CREM, CSF3R, SEPHS2, LRRK2, TMEM170A, GM2A, PSMC5, RPS25, HSD3B1, U2AF2, MITF, ROBO4, ACTB, PDE4D, F3, MMP13, PLAU, MVP, KLF13, ELMOD3, SMC4, ADAMDEC1, GLRX3, CSN2, SPAG1, KIF19, CSRP2, USP14, JUND, SNRPG, CFD, ERGIC3, IER2, SCYL2, CYP4A11, RGS2, NPR1, SERBP1, NCOA2, ANKRD16, HCCS, VMA22, ABCA1, AMIGO3, CD55, SGCG, AGT, ANKRD22, SCARB1, SORT1, WLS, AAAS, CCN2, UCP1, PI4K2A, PSMC1, NAALADL1, TXNRD1, OTC, CTSD, LUM, SERINC1, CORO1A, ZNF79, ARSA, GPD1L, MTA1, NNAT, MTHFD2, IL1B, STC1, ZFPL1, ADD1, RXRB, SMARCAL1, CYB5R2, INPP4B, ATP6V1E1, ABHD14A, HNF4A, ZNF524, EPS8L1, PPP1R12A, IL17A, SEC22A, FBXO17, APCDD1, CD74, LIF, LHX6, PARP14, CDKN2C, USP12, PSMB3, UBAP2L, RIDA, USH1G, HMGCR, CDK4, EIF2S1, EDNRB, ITGB2, MAP4K4, ASTN2, CHST14, BHLHE40, ICAM1, ISL1, IL6, CENPH, SLC2A3, NEFL, TAPBP, IL1R2, R3HDM2, UCHL1, PTGDS, RAD21, IFRD1, YWHAZ, TNFRSF6B, ZNF256, EHF, PFKFB3, GPSM1, STAT3, PLPP1, PYCR2, S100A9, RAP1B, HNF4G, KLHL29, NUP188, NCS1, BCL2A1, CD164, HMGA2, TNFRSF18, STRADB, LAD1, YPEL4, CFAP36, NCAM1, VPS4A, NMB, RNF11, IL1A, RPS6KB2, NDUFB6, SKA1, TRNT1, NADK, CASP4, ARHGEF15, RNF214, IRF8, HOXD9, PFDN6, NDUFS7, PFDN4, COX7C, BCAT1, RNH1, PI4KA, PFKL, PON2, RPL21, SPINK4, TCAP, GADD45B, SAFB, AKT1, STAT1, DNAH9, CDK2, NDUFA7, PGAM2, ERBIN, MPV17L2, NT5C, GJA1, CYB5A, CKMT1B, PRELID1, ABHD13, CD79A, MLF2, IDH1, HSPA2, FGF2, CLCN4, IER3, ADGRE1, TRMT1, ACP2, HSD17B11, TMEM86B, FUCA1, OSTF1, GAP43, FADD, ATP10B, DYNC1H1, ATP5MC2, UGCG, NRP2, IL1RN, SNRPA, MYBPC2, PAIP2, SNCB, MUSK, RHOH, DGAT1, CDKN1C, HPX, CDH22, LMBR1, MSH3, LPAR5, SPINK1, UQCRH, PEPD, ELP4, NOMO1, RPL35A, CXCL13, ZNF335, FGFR3, CXCL9, TPM4, CRIP1, C1GALT1, TLK1, GRTP1, ARID4A, SLC25A24, RFX5, VCAN, TMCO1, PAFAH1B3, GLRA1, ARL2, OAS1, RHPN2, RACK1, COMMD1, TRAPPC4, CPS1, DTNB, RPL38, RBMS2, OPLAH, EGFL7, TLR4, PSMC2, ZNF333, RAB13, LILRB2, ETV3, GYG2, AMOT, TNFRSF1A, PSPH, DAPP1, NAPRT, NRXN3, SUPT5H, CHI3L2, ITGAL, CD44, LDOC1, YBX1, FCGR3A, ETF1, DRC4, RTL5, RASGEF1C, POGLUT2, CAPN5, MARCKSL1, PWP1, KLF10, DUT, MGAT5B, FOS, SLC34A2, VNN1, CXCL11, HSPA1A, RHOB, MFAP3, MPEG1, ATP13A3, MAPK13, TOMM40, F2RL2, PDIA3, ITGA2, TMBIM1, PRKACB, CNOT12, SLC25A23, SCAF8, PTPRG, BNIP1, TAF2, SLC7A7, NMT1, TXN, TIFA, PPP1CB, BID, CAPN2, MXD1, ZNF367, GLRB, FAM53C, HNRNPU, DBNDD2, XDH, COX8A, HSP90AB1, BCL7C, CD48, MCOLN1, TOP2B, MXD4, KCNK12, RAI14, EPHX2, SNAPC3, ACOT7, HSPA9, SKA2, HIF1A, EEF1A2, MYH8, CD81, IFIT5, TINAGL1, HAP1, TRIM25, NOS2, NDUFV1, SSBP1, PDIA4, TNFAIP6, NEO1, CRYAB, RNF31, TARS1, TBCD, UBAP2, LGMN, SBF1, PAFAH1B1, CTXN1, FUNDC1, IK, RPLP0, PPP1R3C, RBMS1, ATP1B3, PPP1R13L, LSM3, MIF, SLC5A1, SRSF3, TARBP2, UACA, ANKRD46, MYBL1, PSIP1, SLC17A7, NGF, XBP1, MX2, RPS6, ITGB1, DDX3X, IFI30, HADH, PICALM, CASP7, RAP1A, MCL1, PRPF40A, CREB1, FBXO25, MBD4, EIF4B, SIN3B, HEY1, RPGR, NECAB3, SMAD6, PCDHGC3, MUC13, SOCS3, MRPL48, LTBP4, MIB2, CLK3, ZNF550, HERC6, MARCKS, PRPF4, KHK, ITGB6, S100A11, SAP30BP, CHDH, PLAC8, EPAS1, TSPAN31, NPPC, AXIN1

Column: pone.0026869.s006.xlsx-Supporting_Table_S6-S6_Supporting_Details_for_Table_4
Caption: z -score of pathways that differed significantly between loops inoculated with wild type Salmonella Typhimurium or an isogenic Δ sipA , sopABDE2 mutant over time. Pathways are based on Kyoto Encyclopedia of Genes and Genomes descriptions and pathway numbers. Symbol_Count refers to the total number of gene symbols present in a pathway. Observed_Count refers to the number of genes that were observed to be significantly altered at a minimum of one time point. Probe_Count refers to the number of spots on the array that were significantly altered at a minimum of one time point (time in minutes).(XLSX)  Click here for additional data file
Genes (183): NDUFAB1, FOS, EPS15L1, IL10RA, FUNDC2, RIDA, PSMA5, GJA1, CASP7, HIF1A, TXNRD1, PLPPR2, TLR4, EMX1, FAM53C, KIF19, STAT1, CSPG4, IRF8, OAS1, EIF1B, GTF2A2, RFX5, EIF1, UQCRH, CD44, ROCK2, IER3, RGS2, BTG2, GM2A, FZD5, FGFR3, OAT, MX2, F2R, MIF, TRERF1, TINAGL1, SLC7A7, MIA, IFIT5, PLAT, C1GALT1, BTD, FOSL2, SLC2A1, NAB1, CD74, PTGDS, PFDN6, LIG1, CDK4, DUSP6, XRCC1, ABHD13, MAP4K4, CCL8, GRK3, CFLAR, DUT, GPX4, PRKACB, ZNF367, ZCCHC17, STAT3, MAF, SAFB, AKAP8L, POLR1D, SNRPG, MARCKS, RPS6, KLF10, ATP1B3, SLC25A23, CEBPB, CCN2, SI, SELENOP, MRPL28, FCGR3A, MTHFD2, YWHAZ, RNF31, ACP2, GADD45B, CYB5A, SSH1, PFDN4, LILRB2, MCL1, RPGR, IFI16, THBS1, EIF2AK2, ANXA2, PLAU, ANPEP, SIKE1, ACSL4, TFPI2, PAFAH1B3, RPL5, ITGB2, SEPHS2, KAT6B, TXNDC9, BIRC3, ANAPC11, PDPN, TIMP1, PRPF4, ZBTB49, COX8A, PPA1, SAP30BP, PPP1CB, GIT1, APCDD1, DDX23, MGAT5B, S100A11, OSTF1, ANKRD1, TIFA, ITGA2, TMEM158, MTHFD1L, PFKFB3, ZNF550, TRIM25, ERLEC1, CD79A, OTUD5, LUM, FDPS, PSMC5, TNFAIP6, PYCR3, CPSF1, CD5, BCL7C, HERC6, IRF1, SMAD6, SLC38A12, CSRP2, CCL2, AHNAK, S100A2, IDH1, FLNB, CDK2, PSPH, NDUFS7, TFDP2, SSBP1, MARCKSL1, JUND, RAP1A, RPL21, HMGA2, LPCAT4, ITGB1, NFKBIA, HNRNPU, F3, STC1, AKT2, RAD21, TPM4, MPV17L2, ADCY4, DUSP1, MXD4, BHLHE40, ZFPL1, DDX3X, SH3PXD2A, NDUFB6, PDIA4, XBP1

Column: pone.0026869.pdf-0-GENE
Genes (10): TLR4, MAPK1, CCL8, CCL2, PIK3R2, IL6, F3, GAPDH, FOS, PLAU

Column: pone.0026869.pdf-6-Symbol
Genes (8): CCL2, CXCL8, CXCL10, CXCL11, CCL8, CXCL6, CXCL9, CXCR2

Column: pone.0026869.s004.xlsx-Supporting_Table_S4-Table_S4_Supporting_Details_for_Table_2
Caption: loops relative to UI loops (Table 2 and 3 and detailed gene lists in **Tables S4**)  Detailed gene list for Table 3 Summary of significant genes determined by Bayesian inference z -score using cutoff | z -score| ≥1.96 and |fold-change| ≥1.5 in response to infection with wild type Salmonella Typhimurium or an isogenic Δ sipA , sopABDE2 mutant. UI = Uninfected control loops inoculated with Luria-Bertani broth. WT = Wild type inoculated loop versus uninfected control loops. MUT = ΔsipA, sopABDE2 mutant inoculated loops versus uninfected control loops.(XLSX)  Click here for additional data file
Genes (767): PNPT1, SOD2, HMGA2, CCL8, PCGF2, SLCO4A1, FOSL2, PIP4K2A, SUPT4H1, ATAD3A, CLTC, GUCA1A, ARNT2, BOD1L1, WDFY2, LZTS2, OSTF1, RIDA, TBC1D8, PGK1, PRKAB2, GTF2A2, BCAS4, MAP1B, UBAP1, CRCP, TIMP1, WNT7A, NAALADL2, XRCC1, GALNT3, S100A11, DHX37, ZNF335, ASAH1, RBBP6, PLIN2, MAML2, ALG9, APOD, KITLG, SLC29A3, OTUD5, SCG5, IGLL1, CDK10, DYNLL1, UNK, YPEL3, DNMT3A, USP12, STK17B, PHLPP1, KIF19, GM2A, DUSP6, CD44, SLC1A3, MCUR1, COX8A, IFITM1, CA3, TBX2, ITGB1BP1, FEZ1, DUT, PLP2, WDR6, PPP1CC, CLCN7, NIBAN1, ZKSCAN1, APOA1, PUS1, RPS5, PTK2, CASP7, GHRL, COL6A2, HNRNPU, KBTBD11, CHRNE, SLC16A1, MTHFD1L, ITGB1, NUP205, RNF19A, GMFB, BLMH, RHOU, MAPT, TMEM158, MYADM, AP1G2, EML3, REPIN1, CCN2, NGDN, CNTN1, TRA2B, NELFA, SLC38A12, EIF1B, PTPN11, RNF149, ANAPC11, PUF60, MX2, SH3PXD2A, SNU13, KHDRBS1, AHSG, ANXA1, NFATC3, LCP1, LTB4R, ST3GAL5, LAMA5, NALF2, PSD, SHF, EFTUD2, OAT, CD74, PDGFB, USP18, TBX3, POLRMT, TMPO, ACSL4, TIFA, STXBP3, IFNLR1, PSMC3, MUL1, MYL3, DMWD, LSM6, BOD1, CEBPB, MLLT1, FOXC1, SMAD6, KAT6B, RNF31, PRKAR1B, S100A14, CD5, TSEN15, ANKRD54, LRP8, ELMOD3, SEMA3C, RARA, CDC20, STK24, GRK3, MAPK4, RAMAC, PSPC1, ATG12, POLR1E, BTG2, GCLC, CBR4, IL17RC, IARS1, RPS15A, SMYD4, GAS7, RAD51AP1, ANPEP, PHPT1, F2R, ZBTB49, FSTL3, APEX2, TPR, BHLHE40, COMMD9, SS18L2, RGL2, CD109, SEC61A2, ZFPL1, SUMO1, RFX5, ARRB1, GAR1, ISG15, MGAT4B, FLOT2, PHF12, CIAO2A, YWHAZ, FKBP2, LAP3, HEY1, PSMA5, TMEM51, KAT8, SAFB, TRIM25, HOXB7, KANK1, IRF1, AGER, PLAC8, TBC1D4, FGFR3, ST3GAL1, TRIM5, MUC13, MRPL28, TSPAN13, AGO2, PTER, TMEM128, ABHD8, USP13, ZNF446, SLC15A3, STXBP5L, CAP2, SF3B3, PCP4, GLI3, EIF1, NFKBIA, TGDS, MIA, MIB1, AKAP8L, TAGLN3, ITGA2, SLC39A13, FUNDC2, EPN2, AKTIP, CLIC4, THBS1, AR, POFUT2, ATP1B3, LRRK1, SLC38A2, MARCKS, BUD31, SYNCRIP, RPL27, SLC6A8, MRPL48, MINDY2, BPHL, BCL2, TMPRSS4, BCL7C, NUDC, HSPB8, ARL6IP5, KCNK12, UQCRH, MIDN, MAP2K7, ENOX2, ST3GAL6, SATB1, JUND, MRPL3, LSM3, BYSL, ZDHHC18, PSMC5, PFDN2, ACE, FBXW8, UNC50, CEBPD, RFTN1, ZNF34, APCDD1, DIMT1, ADM, MCL1, CYB5A, CACNB3, TNP2, RPL5, CSRP2, ENOPH1, RASA3, GGT5, AHCYL2, MGAT5B, TXNDC9, PHLDA2, MTHFD2, PDIA4, CCT7, PLAT, SLC13A2, AKT1S1, SAT1, POLR1D, SIKE1, SRXN1, CCDC61, TVP23B, IRF9, SI, RBP4, STAT1, RPS16, MORF4L2, CFLAR, SLC7A5, TARS2, STAT3, KLHL22, CYB5R1, ELOF1, PFKFB3, ZNF622, PAFAH1B3, KIF5B, PHGDH, ACADSB, S100A2, EIF2AK2, SNX10, RNF19B, SPCS3, TRERF1, MXD4, GADD45B, C1S, OFD1, RPS21, ELK4, GIPC2, RCAN1, ROMO1, CDK2, TNFAIP8, ERGIC3, REEP4, DNASE1, CPSF1, RPS6KA2, SMURF1, IRF2, EIF4G2, LAD1, CNP, ACTB, PPP1R16A, GGT7, IER3, ACADVL, GUK1, PODXL2, ASMTL, NGRN, NUDT18, RPL22L1, DDX20, KLHDC3, IFT20, VPS11, CHCHD7, GJA1, SDC4, CCDC47, RPRD1A, COX16, GPX4, NDUFB6, POP5, ACTG1, UBTD1, EGFL7, CXCL8, DENND3, CCT6B, PFDN6, EPS8L1, LDLR, ELK3, CXCR4, SLC35B3, TXNRD1, ADAP1, NDUFAB1, ANKRD40, DTNB, AKT2, EIF3F, TNIK, SAR1B, ZFP1, NSUN5, ZCCHC14, LGALS3, SLC17A7, IMPA2, UBAP2L, ITGA3, CHKA, CD79A, MX1, UCP1, HOXA9, TMEM175, RAP1A, DDIT4, WSB2, KAT7, CCDC12, IFI16, GJA3, LPCAT4, TRMT1, EPS15L1, ZDHHC6, USP4, PLAU, WTIP, CD48, GPR155, FNTA, ENTPD8, NAV2, TRAF3IP3, ANTXR2, APOA4, PLPPR2, TBC1D7, FBXO25, MAF, ASXL1, NOP53, NUP188, MAVS, MRGPRF, ERBIN, YBX3, MAX, OSBPL1A, FBXO42, PFDN4, CMTM3, B4GALT1, DUSP1, KLF6, LIG1, EIF4A1, ZBED4, PDPN, LBR, TNFAIP6, AGRN, CHRNB1, SORBS2, DDX3X, GRPEL2, CCNG1, E2F5, SRC, LDHA, PEG3, SLC35A2, BCAM, BBS4, TROAP, CELF4, TNS2, CCNF, ITGB5, LINGO1, CTSC, B3GNT8, CEPT1, SLC7A7, PSMF1, VEGFB, ALDH1A1, PTGDS, CFL1, E2F6, SAMHD1, ASRGL1, PDCD5, MTSS1, NDUFS7, NAB1, ZNF277, SGTA, NAPRT, SUZ12, GNAO1, KLF10, CDCA2, TMBIM6, ANKRD1, LY6D, MVB12A, MAFG, SCRN1, TRIM47, FGFR1, RILPL1, SLAIN2, HNRNPA3, FLCN, PLK1, EIF3H, FAM53C, ADD1, LRRN4CL, GNG5, FXYD7, PIGS, CACNB1, MYO1C, PTPRC, MRPL32, BCAR3, PSMB1, GRTP1, RAD21, MYB, ABRAXAS2, BTD, ARL16, KIF1A, SLC25A38, CDC26, CSTB, CCDC152, BCL2L13, ITGB2, NEK7, HLA-C, NXN, SLC39A7, SSRP1, STC1, MRPS34, TAF2, RGS2, C1GALT1, CCL2, LMBR1, MLLT11, FN1, ROCK2, ERO1A, MRPS6, INPP5D, WDR1, PTK7, AAAS, OAS1, WDR77, UGCG, SPIRE2, FBXL12, COX6B2, CDH1, MPEG1, EIF4ENIF1, RPL18A, RHOH, ZFYVE26, PLXNA3, TINAGL1, ATP1B1, CRIP1, MDM2, IFIT5, TF, SF3B4, TNFAIP3, ARHGEF1, ABCA3, GLRA1, UNC119, MBNL2, TLN2, SLC2A1, CDCA7, RPL21, TNFRSF18, ACOT7, NUMA1, RHPN2, SSBP1, MAFK, KDM5C, PHB2, SNX5, LZTR1, SERPING1, CSPG4, ABHD13, MCOLN1, NCBP2, TFDP2, RPL12, SAP30BP, RNF214, EGLN3, IRF8, PMM2, PHLDA1, TRAFD1, HSP90AB1, PRKCI, RECQL5, NXPE3, TMEM106C, UBR4, PYCR3, LRIG3, CDK1, FLNB, PRKACB, TTC3, SNRPG, PSPH, EPHA2, RRP12, SPSB3, ENHO, FDPS, MRPS25, ATP6V1B2, CYB5R4, INPP5A, C1QTNF5, ZCCHC17, RANBP1, SLC31A1, BRAP, ACP2, DNAAF2, CDK4, BIRC3, S100A1, UAP1, MAP3K20, HYAL1, HERC6, SPG11, RWDD1, DDX23, HIF1A, PDCD7, RPS18, GLUL, ACAA2, GLI4, POLD1, VMP1, FCGR3A, RBBP7, CHRNA5, KHNYN, SCARB2, SLC26A6, TSC22D1, MAPKAPK3, TGIF2, VCL, CSPG5, KLHL9, F3, FEM1A, TCF20, OGN, FBXW5, LGMN, CTSL, MIF, SOX6, UFSP2, EMX1, TFPI2, GIT1, ANXA8L1, ANXA2, TM9SF1, RNPEPL1, FOS, MRPL22, LIMS2, SEPHS2, MRTFA, PARD3, DNAJA2, GPC1, FAM110A, ATP5F1E, ADRA2A, RALBP1, LUM, MBP, MRPS14, GCHFR, IDH1, MARCKSL1, TSPAN15, POLR3A, RBM39, ADCY4, PA2G4, PAX8, RPS20, DAGLB, GAPDH, PRPF4, CD63, CTF1, BUB1B, HS3ST3B1, GALNT11, RAP2B, MTF2, PCNA, DPYD, IFI35, PPA1, SRGN, EPCAM, IDH2, RHOA, ABCD3, CLN5, PRKAR2B, TLR4, PBRM1, ACE2, TSPAN31, TMEM63B, PIGR, TMCO1, MKRN2, LOX, MAP2, SLC43A2, PCID2, GAB2, TRAF2, PRICKLE1, PHYH, RBFOX1, WARS1, TRAPPC2L, ANGPTL3, URM1, POLR3K, SEC61G, TBC1D13, KGD4, APOO, COL4A1, FZD5

Column: pone.0026869.s004.xlsx-Supporting_Table_S4-Unnamed_17
Genes (813): CA3, AKT2, SLC38A12, USP12, SAT1, RBP4, DUT, KIF5B, RIDA, HEY1, TGIF2, RBM39, AGRN, ZBED4, PALM2AKAP2, BRF1, TSEN15, ATP6V1B2, TXNDC9, RPGR, DUSP1, TSPAN31, PPP1CB, TNFAIP3, MRPL32, RNF19B, SLC29A3, NELFA, DDX23, SMYD4, TLR4, CCT6B, CSRP2, ZNF71, PLXNA3, TMEM51, DDIT4, MAP2, IRF8, PCP4, ITGA2, PLPPR2, CDC42BPG, TRIM47, DNAAF2, EGFL7, EMX1, LDHA, ALG9, ITGA3, TRAF3IP3, ANXA8, SI, MNAT1, CIAO2A, AKAP8L, IDH1, ZNF322, CTSL, MAF, IL10RA, SLC39A13, ACOT7, MRPL48, WDFY2, CDK2, THBS1, S100A14, OSTF1, RNF149, MLLT1, CCT7, SIKE1, SLC38A2, FOS, ASAH1, CACNB3, CLN5, MAP3K20, SATB1, PSD, RILPL1, MLLT11, APOA4, PHF21A, LZTR1, TFPI2, TGDS, HLA-DRB3, FLCN, EIF1, ARL16, YWHAZ, PLK1, ZNF622, BCAM, GAR1, WSB2, RWDD1, WAPL, BCL2L13, BUD31, PSPH, RACGAP1, PIP4K2A, ELK4, CCNH, SOD2, DPYSL5, MRPL28, TMCO1, ST3GAL5, WTIP, KLHL12, ONECUT2, CCNG1, SERINC1, RAP2C, PIGR, GNG5, SRC, TRA2B, SUPT4H1, VEGFB, POLRMT, GCLC, EIF2AK2, FAM219A, ITGB5, WWC1, TNIK, IQGAP2, FNTA, FOXC1, C1S, RECQL5, ATAD3A, ROCK2, CD5, GIPC2, POLR1E, IER3, ZDHHC6, NUP205, COMMD9, DALRD3, PTK2, FGFR3, GJA1, BHLHE40, MYL3, SEC61G, CCNF, PRKAR1B, ACSL4, RGL2, CREB3, ISG15, GIT1, CDC20, UGCG, FUNDC2, TSC22D1, ACP2, PPP1CC, PPP6R2, MX1, MAP4K4, HNRNPA3, ERLEC1, STXBP5L, YBX3, RPL21, MRPS34, PHPT1, FUS, GPC1, KIF19, CDCA2, REEP4, MAP2K7, NGRN, NOP53, SLC43A2, WDR6, TPR, ACTB, KAT6B, ATP5F1E, ZCCHC17, RREB1, ANGPTL3, CTSC, SLC6A8, LAMA5, LRIG3, RANBP1, ABCD3, HLA-DOB, TXNRD1, IMPA2, STK17B, ABRAXAS2, ACE, PEG3, PFDN6, INPP5D, ZDHHC18, REPIN1, EIF3F, VCL, ARNT2, GM2A, FBXW5, PHF12, MCUR1, AR, FBXW8, ZBTB49, RFX5, PA2G4, MIA, CSPG5, FDPS, SEPHS2, PTPRC, RASA4, GGT5, IDH2, HOXA9, DENND3, MRGPRF, USP9X, IGLL1, COX16, TMEM243, TNFAIP8, KCNK12, WARS1, TEAD3, GNAO1, RFTN1, KBTBD11, HS3ST3B1, DYNLL1, COPS3, NAB1, CCDC186, AGO2, TLN2, ADO, B4GALT1, TAGLN3, SLCO4A1, LMBR1, SNX5, HSPB8, U2AF2, TRIR, MIF, KLHL22, AHCYL2, LRRC20, FXYD7, FZD5, MAFK, SLC35A2, WDR82, LZTS2, BOD1L1, NDFIP2, BBS4, TMEM128, MYBPC2, ZNF446, SS18L2, TMEM87B, ZFPL1, HSP90AB1, OSBPL1A, STXBP3, XBP1, ZFYVE26, CHRNA5, CNOT12, COL4A1, TNS2, ATP5MG, NUDC, PLIN2, PMM2, NDUFS6, MXD4, GRK3, DHX37, LDLR, ENOPH1, GUK1, S100A2, ANKRD1, RHOH, PDCD5, GJB2, NAPRT, KITLG, APOO, BOD1, LAP3, CMTM3, FGFR1, PHLDA1, R3HDM4, PRPF4, ELOF1, MORF4L2, ZMPSTE24, CSTB, MGAT5B, TROAP, RAD51AP1, PGK1, ANPEP, MVB12A, SAR1B, FSTL3, COL6A2, APEX2, PPP1R16A, ERO1A, EPCAM, MYB, IFITM3, ABCA3, LPCAT4, OTUD5, POP5, PRKACB, CHRNE, SHB, EML3, TMEM254, ACADVL, CCT6A, GLUL, LIG1, APOA1, SSH1, RRP12, NALF2, MAP1LC3B, ELK3, SNU13, CHRNB1, MYO1C, SELENOP, BLMH, MDM2, TMBIM6, TMEM63B, RCAN1, TNFAIP6, BIRC3, SLC1A3, CRIP1, CD109, RNF214, MYADM, BTD, PTER, AAAS, NIBAN2, F2R, MUC13, PSPC1, MAFG, ABHD13, ACADSB, TPM4, APLP1, PHLPP1, MRPS14, RPS18, E2F5, LY6D, PTPN11, FLOT2, CYB5R4, ITPKA, RHOA, GLI3, DPYD, PDPN, DAP, KRTAP4-7, MRPL22, ACAA2, EPS15L1, BTG2, IFI35, C1QTNF5, KLF10, XRCC1, TRIM25, E2F6, ZNF335, NSUN5, MBP, CFL1, PUF60, LSM6, NCBP2, EIF4G2, UBAP1, TNFRSF18, TBC1D7, UBR4, SLC25A38, IFI16, MBNL2, MAP1B, APCDD1, CD74, CLIC4, CLTC, ITGB2, TAF2, PAX8, STAT1, FEM1A, ABHD8, JUND, PRKAR2B, LRRC8C, RPL18A, SMURF1, NAALADL2, PDIA4, CDK17, APOD, PLAU, LUM, LRP8, PTK7, ALDH1A1, RBBP7, CXCR4, SCARB2, COX6B2, GUCA1A, TIFA, ZNF277, PLP2, CAP2, ADAP1, PHYH, IL13RA1, SEMA3C, TMEM106C, TARS2, NXPE3, LTB4R, SOX6, RLF, F3, COX8A, RPL5, PCID2, CDK4, MIDN, PFDN2, MKRN2, DLC1, PTGDS, RAP2B, MCOLN1, AKTIP, HIF1A, C1GALT1, DNAJA2, S100A11, AHNAK, UNC50, ENOX2, PLAT, PAFAH1B3, ADRA2A, CHCHD7, AHSG, LSM3, SORBS2, TINAGL1, RHOU, PHLDA2, PSMC5, PLAC8, NGDN, TM9SF1, ACE2, LAD1, FBXO25, KANK1, SUZ12, SPIRE2, GHRL, ELMOD3, ATG12, B3GNT8, NDUFB6, CD63, IL17RC, OGN, RPL12, LOX, COA8, YPEL3, CEPT1, PSMC3, IFT20, PEBP1, FKBP2, DDX3X, DMWD, GGT7, MRPL3, GLRA1, SPSB3, CNP, CFLAR, STC1, CCDC61, BCAR3, SPCS3, MARCKSL1, ANKRD40, EIF4ENIF1, TRAFD1, SPAG1, EIF3J, URM1, TBC1D13, FEZ1, NXN, BUB1B, MTHFD1L, UNK, RITA1, HNRNPU, MRPS6, SLC17A7, PIGS, ANTXR2, ATP1B3, CDC26, TRERF1, ITGB1, ARL6IP5, CD48, CSPG4, RHPN2, EIF3H, MAVS, MAML2, INPP5A, CRLF3, EIF1B, MARCKS, DTNB, MAPK4, OFD1, ARRB1, FAM110A, FAM53C, PODXL2, NFKBIA, ARHGEF1, SH3PXD2A, MGAT4B, SERPING1, SCRN1, TMX3, IRF9, PRICKLE1, KLF6, GPX4, LRRK1, NR2C2, PHB2, ANKRD2, SAFB, KAT8, CASP7, GRPEL2, RNF31, SLC13A2, CCDC12, NUDT5, POLR3K, SLC2A1, SNX10, ASMTL, ACTG1, IFNLR1, WDR1, PDCD7, RAD21, GALNT3, EPN2, POLR1D, LGALS3, MAX, SLC15A3, PFDN4, TRIM5, DNASE1, MTHFD2, EPS8L1, TNP2, NUP188, POFUT2, HOXD9, BYSL, MPEG1, LGMN, SSBP1, SRXN1, HYAL1, BCL2, S100A1, ZNF550, TSPAN15, WDR77, SF3B4, TRMT1, HERC6, SNRNP27, RAP1A, RAMAC, MAPKAPK3, LRRN4CL, HMGB3, UNC119, PRKAB2, CARD9, LCP1, RNPEPL1, AKT1S1, LILRB2, GAS7, RARA, AP1G2, CELF4, TVP23B, SIN3B, CXCL8, ST3GAL1, ROMO1, PCNA, PDGFB, BCLAF1, MCU, CNTN1, CDK10, HLA-C, TBC1D4, FN1, FBXL12, CHKA, UBAP2L, CYB5R1, LBR, BCL7C, RPS15A, SLC7A5, IRF2, ANXA2, EFTUD2, KIF1A, SLC7A7, MIB1, CDH1, MAPT, KDM5C, SLC25A23, PARD3, STK24, NAV2, ATP13A3, CLCN7, ANKRD54, PUS1, CD79A, USP13, IL2RA, CBR4, RGS2, SF3B3, CCL2, WNT7A, EIF4A1, SLC22A23, PRKCI, PFKFB3, HMGA2, PYGM, TBX2, PBRM1, ASXL1, ZKSCAN1, ASRGL1, CDCA7, ATP1B1, TMPRSS4, TSPAN13, ARAP2, GRTP1, CEBPB, CCL8, UQCRH, SGTA, CCDC47, CYB5A, PSMB1, DUSP6, DDX20, ERBIN, STRADB, POLD1, ADD1, SLC39A7, NUMA1, PSMF1, ANXA1, HOXB7, IFIT5, GCHFR, TRAPPC4, SLC26A6, PCGF2, IARS1, ADM, SIDT1, EPHA2, SHCBP1L, SLC35B3, UCP1, SLC5A3, ANK2, EGLN3, ZFP1, GALNT11, PGAP4, CSNK1G2, ANAPC11, ENTPD8, TMPO, CTF1, OAT, TIMP1, STAT3, SSRP1, MTSS1, GAPDH, VPS11, TRAPPC2L, CHCHD2, RNF19A, MPP7, CRCP, DNMT3A, MTF2, TFDP2, CD44, TF, SAP30BP, PHGDH, SNRPG, CCN2, GMFB, CEBPD, TBX3, NDUFAB1, CACNB1, ERGIC3, AGER, KLHL9, ADCY4, DMAC1, ZNF367, KLHDC3, TBC1D8, BRAP, GAB2, MCL1, ITGB1BP1, TRAF2, SLC31A1, PSMA5, OAS1, SAMHD1, UAP1, GJB1, CHERP, PYCR3, FBXO42, RALBP1, IRF1, STAC, SMAD6, RPL27, KAT7, MYOM2, PNPT1, SLC16A1
